Paper: PMC3910248
Gene lists read by software from the paper's tables and supplementary files (Rummagene). Names were converted to human gene symbols, whatever the organism studied; row order is not kept.

Column: v1.xml-Table_7-Symbol
Genes (10): CHRM3, INSR, ATP1A2, SLC18A2, HLA-DPB1, GRIN2A, CHRM1, GRIK1, GRIN2C, UGT1A1
